Paper: PMC13723919
Gene lists read by software from the paper's tables and supplementary files (Rummagene). Names were converted to human gene symbols, whatever the organism studied; row order is not kept.

Column: jitc-14-10-s001.pdf-0-Unnamed_0
Genes (35): GZMB, ITGB2, HLA-DMA, COL3A1, C1QA, HLA-DPA1, CHIT1, GZMA, GZMH, CCL18, CD74, CD163, MSR1, GZMK, SLAMF7, S100A8, CXCR6, CD53, TNFSF13B, KLRK1, HLA-DRA, C1QB, CD48, CD3D, CYBB, HLA-DMB, PTPRC, CXCL10, CTSS, CCL5, CXCL9, PRF1, HLA-DPB1, FCGR3A, CCR5

Column: jitc-14-10-s001.pdf-1-CD8A
Genes (37): ITGAX, CD8B, C2, STAT1, CD27, TNFRSF17, CR1, IRF4, C3AR1, LY86, CCR1, ITGAL, LCP1, SIGLEC1, LY96, CD96, KLRB1, HLA-DQB1, GNLY, LY9, LILRB1, HCK, HLA-G, IL2RG, FCER1G, INPP5D, CD84, IL7R, TARP, CD68, CD3E, HLA-B, HLA-A, TLR4, PSMB9, CXCR4, HLA-DQA1

Column: jitc-14-10-s001.pdf-2-Unnamed_0
Genes (31): CCL23, LAMP3, PGF, CCL2, CCL7, CD4, IL15, IL12RB1, CRTAM, CXCL9, IL18, ANGPT2, TNFRSF21, CXCL5, CCL17, CD40LG, FASLG, PDGFB, EGF, CXCL10, CSF1, HMOX1, TNFRSF4, TEK, CD5, PDCD1LG2, ANGPT1, KLRD1, CXCL11, CX3CL1, LAG3

Column: jitc-14-10-s001.pdf-3-TNF
Genes (32): CCL3, NCR1, HGF, CD244, CD83, MMP12, CD274, CXCL8, IL10, GZMA, CD70, NOS3, TNFSF14, CD27, CCL13, CXCL1, ADGRG1, GZMB, CA9, TNFSF12, MMP7, IL6, CCL20, ADA, TNFSF10, TNFRSF12A, IL7, CD40, PDCD1, CXCL13, VEGFA, GZMH

Column: jitc-14-10-s001.pdf-5-Unnamed_0
Genes (30): SDC1, TFPI2, FCRLB, CD27, FOLR1, CD207, TNFRSF19, EGF, TNFRSF4, FLT4, EPHA2, RSPO3, MSLN, NECTIN4, DLL1, ERBB3, WFDC2, TGFBR2, CA9, TNFSF13, TXLNA, IL6, KITLG, TNFRSF6B, GPC1, LYPD3, S100A11, CTSV, ITGAV, FASLG

Column: jitc-14-10-s001.pdf-6-CD70
Genes (27): SCAMP3, CD160, GZMB, CDKN1A, TCL1A, FGFBP1, KLK13, CXCL13, AREG, XPNPEP2, GZMH, CPE, CD48, LYN, LY9, IGF1R, VEGFA, S100A4, PPY, TNFSF10, ESM1, CEACAM1, TLR3, FOLR3, HGF, KLK11, CRNN

Column: jitc-14-10-s001.pdf-7-ABL1
Genes (15): FURIN, TGFA, RET, WIF1, PODXL, ERBB2, ANXA1, ICOSLG, GPNMB, SEZ6L, CEACAM5, VIM, MIA, SPARC, CCN1

Column: jitc-14-10-s001.pdf-8-Unnamed_0
Genes (27): DLL1, RSPO3, TNFRSF19, MSLN, TXLNA, EPHA2, NECTIN4, TNFSF13, ERBB3, TNFRSF6B, IL6, TNFRSF4, CD70, CD27, FOLR1, KLK11, LY9, FCRLB, SDC1, TGFBR2, CD48, TFPI2, GPC1, WFDC2, S100A11, FLT4, CA9

Column: jitc-14-10-s001.pdf-9-Unnamed_0
Genes (34): MTMR14, SH2B2, TNFRSF13B, CD40, FPR2, SPANXB1, PPARG, S100A12, EOMES, LYN, NUBP1, TBX21, IL21, IL18, TRIM39, ITGAX, CCL15, CLEC6A, TNF, IL1R2, CAMP, KIR3DL2, RIPK2, IL27, IFNG, LCK, IL1RN, TNFRSF10C, RELB, CSF3R, TNFRSF10B, SPP1, CLEC4A, RUNX3

Column: jitc-14-10-s001.pdf-10-ILF3
Genes (37): CREBBP, ITGA1, IL9, IKBKE, C1R, ENG, CD99, CXCL12, IFI16, S100A8, PECAM1, CCL21, IL12RB1, CD7, LY96, C3, CCL23, CD37, CD81, C4B, PRKCD, LILRA1, LRP1, PYCARD, CXCR4, CD9, NFKB2, ITGB1, FEZ1, PDGFRB, CCRL2, CD200, IL21R, TFRC, CLEC5A, APP, C1S

Column: jitc-14-10-s001.pdf-11-CASP3
Genes (37): IFNA17, CCL25, AXL, CXCR1, HAVCR2, ST6GAL1, CXCR6, EGR1, MAGEA1, BCL10, EGR2, REL, MAP2K2, CXCL8, IFNA1, TXNIP, MAP2K1, SH2D1B, PRAME, PSEN1, THBS1, IL17RA, FADD, CREB1, MFGE8, BTK, SYT17, CR2, POLR2A, A2M, EWSR1, SLC11A1, CD19, TLR10, MAVS, CSF2RB, CXCR2

Column: jitc-14-10-s001.pdf-12-HLA-DRB4
Genes (37): PAX5, FCGR1A, TNFSF11, IRF1, IFI35, CCL3L1, VEGFC, NCF4, IL6ST, IFNAR2, XCL2, TNFAIP3, THY1, CTAG1B, IRF5, CCL3, IL13, IRF8, MEFV, IFNAR1, IL1B, ATM, STAT3, C1QA, CMKLR1, F13A1, JAM3, TLR8, STAT2, NRP1, ADA, TNFRSF14, GATA3, NLRC5, HLA-DPA1, IL18RAP, CD244

Column: jitc-14-10-s001.pdf-13-PPBP
Genes (36): ZNF143, BMI1, CD74, CCL4, CCL7, CFB, IL17F, SELE, NT5E, ITGAE, IRF2, ITK, IL23R, COL3A1, FCER2, PASD1, CD3G, ALAS1, IL2RG, CARD9, CD163, FCF1, MAP3K1, IRAK2, CD3D, IL6R, CHIT1, CFI, TFEB, SERPING1, PRM1, NOS2, BATF, PLA2G6, G6PD, JAML

Column: jitc-14-10-s001.pdf-14-CD79B
Genes (36): CD8A, CSF2, NCAM1, TICAM1, TNFRSF4, TNFSF13, BST2, IL17RB, POU2AF1, AICDA, DOCK9, CCL28, FYN, HLA-DQA1, TBK1, PIN1, ELANE, IL6, CD1B, ZC3H14, CXCR3, TREM1, CD1A, IL36R, TP53, CCL20, TFE3, IL18R1, CYFIP2, CTSH, CTLA4, LAIR2, C7, SH2D1A, CSF1, PLAUR

Column: jitc-14-10-s001.pdf-15-CLEC7A
Genes (37): FOS, CEACAM1, ITGAM, BLK, CD70, SLAMF1, IFNL2, TNFRSF17, CD22, SPO11, SEMG1, ATF2, TUBB, IL33R, APOE, MS4A1, POLR1G, IL10, USP9Y, SLAMF7, CDH1, IFNB1, TNFSF4, TREM2, NFATC3, ATG10, CD58, DDX50, TLR1, NEFL, C1QB, IL1R1, PPIA, ITGA2B, PSMB10, GNLY, SBNO2

Column: jitc-14-10-s001.pdf-16-ETS1
Genes (37): CD5, CD48, IGLL1, HLA-DRB3, LILRB3, NFATC1, TNFRSF18, LILRA5, MAPK11, MAPKAPK2, TNFRSF8, PDGFC, POU2F2, IL12B, TPSAB1, KIR3DL1, IL4, SPN, CTSL, CKLF, CASP1, ITGA6, CCR1, IL15RA, GZMB, IL17A, MICA, THBD, MAGEA4, MAGEA12, BIRC5, ABCF1, MAPK3, IL10RA, ITGB3, MASP1, TBP

Column: jitc-14-10-s001.pdf-17-ATF1
Genes (36): IRF4, FUT7, C2, IL22RA2, SMAD2, ZKSCAN5, PRPF38A, ARG2, BCL2L1, SIGLEC1, TNFSF12, TAP2, PTGS2, GTF3C1, CXCL14, NCR1, TICAM2, ANP32B, ICAM1, CD3E, HLA-DMB, CTAGE1, LAMP3, C9, IL13RA1, CCL19, IL15, CEACAM6, FN1, DPP4, HLA-DPB1, CDH5, MIF, EDC3, IFIT1, CD14

Column: jitc-14-10-s001.pdf-18-BST1
Genes (37): CD59, IFITM2, CCL8, MPPED1, TARP, HCK, IKBKB, HLA-C, CXCR5, KIR3DL3, AKT3, TLR9, LTK, CT45A1, IL17B, ROPN1, CXCL13, MAP4K2, TIGIT, GAGE1, MS4A2, KLRC1, TNFSF15, LAG3, CD1D, MICB, IL12RB2, CXCL11, TRAF3, IL7, ITGB4, SSX4, LGALS3, TNFSF13B, ISG20, CD53, CEACAM8

Column: jitc-14-10-s001.pdf-19-MARCO
Genes (37): IL19, CD36, DEFB1, IL3, MR1, IRF3, CFD, CDK1, FOXP3, ARG1, SAA1, TNFSF8, CD247, CD4, RPS6, IL2, CSF1R, RUNX1, ITCH, C4BPA, TPTE, CSF3, TNFRSF11A, EBI3, IGF2R, IL24, PVR, ULBP2, EP300, HLA-DQB1, CASP8, C8A, BLNK, TAP1, ABL1, CD276, IFIT2

Column: jitc-14-10-s001.pdf-20-MEF2C
Genes (37): RIGI, SSX1, NOD1, CD86, KLRD1, TNFRSF1A, ZNF346, CXCL1, CFP, CTSW, MAGEC2, ITGAL, HLA-DOB, AMBP, CD46, FCGR2B, C5, JAK2, RAG1, IL5, TRAF2, PSMD7, CXCL16, TLK2, MAPK8, ATG7, IL1RAPL2, PLA2G1B, IKBKG, MRPS5, HLA-DRA, CD83, GPATCH3, IL7R, BAGE, C6, MAPK1

Column: jitc-14-10-s001.pdf-21-DUSP4
Genes (37): ITGA5, CD8B, CCL17, LILRA4, IFITM1, TCF7, IL22, SAP130, IRAK1, CCR3, CCL22, CYLD, S100B, CCL11, IFI27, DHX16, NOTCH1, FUT5, TLR2, NFKB1, TNFRSF11B, STAT4, SELL, CCL5, ICAM3, PIK3CG, JAK1, CCL2, MCAM, IRAK4, IFNA2, IL11RA, MME, SYK, PRG2, CYBB, MAGEB2

Column: jitc-14-10-s001.pdf-22-TNFSF18
Genes (37): SPACA3, HLA-DMA, CXCL3, TIRAP, ITGB2, ZAP70, IRGM, MAGEA3, MRC1, CD47, CD44, KLRG1, TAPBP, CCL1, CD79A, IDO1, FCGR3A, CD274, C8G, EPCAM, FAS, LILRB2, MAP3K5, CD160, HPRT1, SELPLG, IL22RA1, REPS1, ICOSLG, MAPK14, IL12A, CD33, ADORA2A, FCER1A, PTPRC, C8B, GPI

Column: jitc-14-10-s001.pdf-23-CCL24
Genes (37): CXCL5, ATG12, TMUB2, CCND3, MX1, STAT6, XCR1, CD96, HLA-G, TMEFF2, IL32, CCL13, SF3A3, LBP, DUSP6, MNX1, KLRF1, MAF, LY86, GZMA, TNFRSF13C, CCR4, HLA-B, AIRE, GZMK, SPA17, ELK1, PMCH, LTB, LAMP1, KLRC2, CR1, NFKBIA, TNFSF10, INPP5D, TTK, RORC

Column: jitc-14-10-s001.pdf-24-TNFRSF12A
Genes (37): CTSS, HSD11B1, CD34, JAK3, IL11, CEBPB, IL2RB, ENTPD1, CD207, CD38, HAMP, CD24, MUC1, CXCL2, MAP2K4, SMPD3, ISG15, CD164, CCL27, CMA1, PRF1, PDCD1LG2, CHUK, CD63, OAS3, ZNF205, LRRN3, IL26, IL2RA, CD27, ANXA1, BAX, MASP2, FLT3, PRKCE, CREB5, LTA

Column: jitc-14-10-s001.pdf-25-HRAS
Genes (37): MERTK, IL4R, COLEC12, NLRP3, CCR6, TNFSF14, LTBR, COG7, DNAJC14, CTCFL, PDCD1, TLR7, MAP3K7, IL3RA, MAGEC1, IFIH1, RORA, CNOT4, PSMB7, CXCL9, GZMM, ITGA4, NFATC4, CCL18, PIK3CD, KLRB1, RELA, TAL1, CD84, FCGR2A, MYD88, LIF, PSMB8, IL16, CD1C, ECSIT, GUSB

Column: jitc-14-10-s001.pdf-26-CC2D1B
Genes (36): CXCL10, RRAD, VCAM1, STAT1, SIGIRR, SMAD3, NOL7, PSMB9, TYK2, C3AR1, TLR4, NFATC2, LAMP2, CRP, PTGDR2, CD40LG, MSR1, CNOT10, LY9, FOXJ1, EIF2B4, CCL16, LTF, SLAMF6, NUP107, PNMA1, HLA-A, DDX43, KIT, CX3CR1, CDKN1A, IFNGR1, TXK, SDHA, SYCP1, CCR5

Column: jitc-14-10-s001.pdf-27-CX3CL1
Genes (36): TGFB2, YTHDF2, MST1R, PBK, ERCC3, OSM, KLRK1, BCL2, IL1RAP, TAB1, CD180, ALCAM, UBC, AMMECR1L, TRAF6, FLT3LG, GZMH, IL23A, CLEC4C, VEGFA, AGK, SPINK5, TLR3, IRF7, NOD2, HMGB1, CD2, ABCB1, TNFRSF9, IL25, TLR5, LCN2, CCL26, USP39, CD1E, CTSG

Column: jitc-14-10-s001.pdf-28-IL5RA
Genes (32): C1QBP, ICAM4, ITGA2, STAT5B, CXCL6, CCR9, CASP10, BTLA, DMBT1, TANK, IGF1R, TOLLIP, BCL6, S100A7, CD80, TGFB1, CCR7, LCP1, CD209, CD6, F2RL1, SERPINB2, CD28, IL34, IFNL1, IFNA7, IFNA8, CLU, TLR6, MBL2, HLA-E, CCR2

Column: jitc-14-10-s001.pdf-29-Unnamed_0
Genes (32): IL22, CLEC4A, IL18, FCF1, CXCL11, SELE, ATG16L1, TREM2, IKBKG, HLA-DMB, ITK, KIR3DL2, APP, ABCF1, AIRE, CSF3R, IFIT1, BMI1, SPP1, PSMD7, EGR2, CSF2RB, PRAME, CXCR3, CXCR4, DOCK9, NCF4, FUT7, ENTPD1, CTLA4, TLR8, ITGAX

Column: jitc-14-10-s001.pdf-30-CD37
Genes (36): LAIR2, JAML, CCL2, S100A8, CASP8, REL, C1S, HLA-B, STAT2, IL23A, ZC3H14, ITGAM, CSF1R, CD1B, TLR10, FEZ1, CLEC5A, CD84, HAVCR2, PSMB8, LY86, IFI27, IL21, TNFRSF10C, TNFSF13, HLA-C, NT5E, SPN, MFGE8, RIGI, ITGB1, CDH1, IFITM1, IL16, CLEC6A, TXNIP

Column: jitc-14-10-s001.pdf-31-FPR2
Genes (37): CLEC7A, IL17RA, MAPK1, TNFRSF13B, CCL3L1, ITGAL, LYN, PSMB7, CD79B, CCRL2, CT45A1, TNFSF11, SH2B2, BTK, C1R, KLRG1, ITCH, TNFRSF11B, IL18R1, CCL22, HCK, SF3A3, STAT3, TAPBP, ISG15, EOMES, CD46, CFB, MAP2K2, BTLA, GZMM, JAK2, CCL3, CCL18, CARD9, TNFRSF4, IL1R2

Column: jitc-14-10-s001.pdf-32-HAMP
Genes (37): GZMK, GZMH, IL17F, ITGA4, MX1, HLA-DMA, TLR2, CDK1, SLAMF1, IL13, TLR1, TFRC, IRF7, HLA-A, ITGA2B, MAVS, IRAK4, IRAK1, CXCR1, DMBT1, CR2, TNFSF14, IL15, OAS3, LTBR, AICDA, ATF2, BIRC5, IL1RN, TAP1, TRAF3, MTMR14, CCL20, ADA, PRPF38A, PRM1, CD164

Column: jitc-14-10-s001.pdf-33-LTA
Genes (37): CCL4, CD3E, ICOSLG, CCL7, SLC11A1, ADORA2A, HLA-G, LILRA5, ITGA6, ILF3, HLA-DQB1, CD1C, CREBBP, CCR2, IL13RA1, CD22, EWSR1, CREB1, IL21R, PRKCD, ISG20, TLR4, STAT4, TNFRSF8, BID, CD40, CCR5, IL17A, POLR2A, ABCB1, IL7, TNFRSF12A, PPBP, VEGFA, CD19, CD86, IFI35

Column: jitc-14-10-s001.pdf-34-KLRD1
Genes (36): SAP130, GAGE1, SH2D1A, IFNAR1, ELANE, F2RL1, TNFSF18, MAGEA1, CD180, ITGB4, MARCO, GPATCH3, LIF, IFIT2, TNFRSF1A, MAP3K7, TNF, CSF1, CAMP, TFE3, S100A7, IL1B, CCR9, TLR3, IL6R, PIN1, EBI3, CD70, CD96, IFNA17, RUNX3, C3, SLAMF6, APOE, STAT1, IL12RB1

Column: jitc-14-10-s001.pdf-35-TTK
Genes (37): EP300, CXCL8, FYN, IL6ST, KIR3DL1, TICAM2, FAS, CRP, TP53, CD1E, MS4A1, RORA, IFNA7, ITGA5, MAP3K1, CCL15, IL13RA2, SERPINB2, NEFL, CCR1, CCL28, CTSH, TNFSF10, IL10, SH2D1B, ERCC3, ITGB3, ATG12, GATA3, YTHDF2, CD33, FADD, HSD11B1, IFNG, BCL2, DPP4, TNFSF13B

Column: jitc-14-10-s001.pdf-36-C1QA
Genes (37): AKT3, C9, PASD1, MAPK14, NOS2, GTF3C1, ITGA1, IDO1, IL33R, NUBP1, CD53, POU2AF1, CD27, EPCAM, SDHA, PSMB9, G6PD, PVR, TGFB1, SELL, CD160, CXCL9, HMGB1, NLRP3, TLR9, IL7R, BAGE, PPARG, CD1D, ATM, KLRB1, CD247, MAGEA12, SOCS1, BLNK, IFI16, PIK3CD

Column: jitc-14-10-s001.pdf-37-SPACA3
Genes (37): HLA-DOB, CD38, CCL11, CD274, GZMA, NFATC2, ALAS1, IRF1, SYK, IL12A, CXCR2, CD48, CD276, CEACAM1, CCL23, IFITM2, ARG2, CD3D, CD209, HLA-DRB3, PLAUR, IL12B, CCL16, IFNGR1, IL2, CCR3, CD59, CD44, LRP1, IL17B, EIF2B4, C8B, CR1, TREM1, NOTCH1, EDC3, MASP1

Column: jitc-14-10-s001.pdf-38-CTAG1B
Genes (37): ICAM3, IRGM, CNOT10, RELB, THBS1, TUBB, CYFIP2, PLAU, IL10RA, IRAK2, FCGR2B, HLA-E, MST1R, TNFRSF9, TIRAP, PNMA1, CD68, CD83, CD47, IFIH1, FCER2, MAPK3, TRIM39, LY9, TARP, CD1A, PDCD1, COL3A1, FCER1A, COG7, CD5, CXCR6, IL11, IL19, CTSG, CX3CL1, BST2

Column: jitc-14-10-s001.pdf-39-MS4A2
Genes (37): SIGLEC1, TLR5, TANK, PTGS2, CNOT4, CCL19, IL12RB2, CD244, SMAD2, IGF2R, TNFRSF18, MYD88, LAMP1, F13A1, HPRT1, CD40LG, LTK, C1QB, IRF5, IFNL2, SPA17, BATF, IL27, PAX5, TBK1, TAL1, CXCL10, AXL, UBC, ARG1, TMUB2, CCR7, TICAM1, ZNF346, MAP3K5, PIK3CG, SYT17

Column: jitc-14-10-s001.pdf-40-TPSAB1
Genes (37): DEFB1, HLA-DRB4, PLA2G1B, IL24, SERPING1, MAP2K4, TFEB, PSMB10, BLK, EGR1, ZNF143, ROPN1, FCER1G, CEACAM6, CCL5, IL9, LILRB2, SLAMF7, IFNAR2, IRF8, IL1RAPL2, TBX21, FLT3, SMAD3, MAP2K1, CCND3, CD6, TNFSF8, CCL25, TNFAIP3, IL17RB, CLU, SIGIRR, PTPRC, RIPK2, IL1RAP, CSF2

Column: jitc-14-10-s001.pdf-41-MNX1
Genes (35): TNFRSF11A, FCGR2A, CCL21, TMEFF2, TAP2, MAP4K2, CCL8, CFD, CD4, MRC1, IL36R, CSF3, AMBP, ATF1, NFATC1, C4B, NUP107, TRAF2, CD163, CXCL5, NOL7, IFNA1, ICAM1, TNFRSF14, SPO11, RPS6, IRF4, STAT5B, LCK, TIGIT, ST6GAL1, LAMP3, ITGA2, PRG2, ICAM2

Column: jitc-14-10-s001.pdf-42-IL26
Genes (37): HDAC3, VCAM1, TNFSF15, IL6, ALCAM, IFNL1, IL32, CD81, KLRK1, JAK1, CCL26, TNFSF4, SEMG1, CCL24, IL11RA, REPS1, USP39, PRKCE, CCL14, F12, CCR6, MASP2, CREB5, ETS1, SPINK5, IFNA8, TLK2, LGALS3, CD99, DHX16, CTSL, LAMP2, IRF2, C1QBP, IL22RA1, LCP1, NCAM1

Column: jitc-14-10-s001.pdf-43-MICB
Genes (37): GPI, DUSP4, FCGR1A, IKBKB, IL2RA, MAGEC1, TAB1, SMPD3, LILRB3, KIT, ABL1, BAX, IGLL1, RRAD, INPP5D, FLT3LG, DDX43, CDH5, CD34, TNFSF12, IL4, ANXA1, IL18RAP, HLA-DRA, CXCL6, CXCL12, CKLF, RORC, CXCL1, CXCL13, CD28, CD2, IKBKE, CD7, C6, AGK, MBL2

Column: jitc-14-10-s001.pdf-44-ZAP70
Genes (37): HLA-DPA1, CMKLR1, NFKB2, IL25, IL22RA2, MEF2C, LRRN3, BCL2L1, HLA-DPB1, KIR3DL3, CHUK, AMMECR1L, CX3CR1, IL1A, IL2RB, CCL17, CXCR5, SAA1, JAK3, NOD2, LTB, TLR6, MRPS5, KLRC2, MME, MSR1, TNFRSF10B, SSX1, JAM3, CD63, CD14, MAGEB2, XCR1, TYK2, USP9Y, GUSB, CASP10

Column: jitc-14-10-s001.pdf-45-CLEC4C
Genes (36): CTCFL, TXK, C4BPA, MIF, DUSP6, CD8A, ATG10, IL23R, MICA, SPANXB1, FN1, ICAM4, XCL2, IL3RA, TLR7, LILRA1, ICOS, COLEC12, CCR4, CFP, CD8B, THY1, CD36, GZMB, RAG1, CASP1, CCL27, TCF7, ZKSCAN5, MAPKAPK2, ATG7, CD55, IRF3, MCAM, LAG3, CTAGE1

Column: jitc-14-10-s001.pdf-46-NFATC4
Genes (37): C5, CXCL3, CTSS, FCGR3A, IFNB1, C2, SELPLG, MR1, NRP1, IL4R, PECAM1, IL5, PDGFC, NFKB1, CD58, HRAS, IL5RA, FOXJ1, IL1R1, BCL6, TNFRSF1B, TRAF6, MAGEA4, TBP, DDX50, PSEN2, IL34, C7, ITGAE, BST1, A2M, PMCH, CMA1, CXCL2, CXCL16, ENG, NFKBIA

Column: jitc-14-10-s001.pdf-47-STAT6
Genes (37): KLRF1, C8G, HLA-DQA1, GNLY, SBNO2, CASP3, TPTE, POLR1G, NFATC3, THBD, PDCD1LG2, IGF1R, CFI, FUT5, KLRC1, PTGDR2, FOXP3, FOS, MAF, MAPK11, ECSIT, NCR1, S100B, CD207, LY96, ITGB2, LILRA4, CEACAM8, MAGEC2, CDKN1A, CD200, DNAJC14, CCL1, CXCL14, ZNF205, MUC1, ULBP2

Column: jitc-14-10-s001.pdf-48-CARD11
Genes (34): PLA2G6, CC2D1B, MEFV, CEBPB, MAGEA3, IL15RA, CD9, RELA, IL2RG, CD79A, PDGFRB, LCN2, CD80, MERTK, CYLD, SYCP1, TOLLIP, C8A, SSX4, IL3, LTF, LBP, MAPK8, NLRC5, TNFRSF13C, CYBB, TGFB2, POU2F2, TNFRSF17, RUNX1, PPIA, OSM, CCL13, CD74

Column: jitc-14-10-s001.pdf-49-Unnamed_0
Genes (24): TNF, CD4, ANGPT2, IL18, CX3CL1, CXCL11, CA9, KLRD1, ADGRG1, CCL23, CCL7, CCL2, CXCL8, CSF1, IL15, LAG3, CCL19, PDCD1LG2, IL12RB1, IL6, CD5, PGF, HMOX1, TEK

Column: jitc-14-10-s001.pdf-50-CXCL9
Genes (24): ANGPT1, CD8A, TNFSF10, HGF, VEGFA, CCL17, CXCL13, CD83, GZMH, GZMA, NCR1, GZMB, CRTAM, CXCL10, FASLG, EGF, CD70, LAMP3, IL10, CD40LG, CD27, CCL8, TNFSF12, NOS3

Column: jitc-14-10-s001.pdf-51-ADA
Genes (10): CCL20, CD274, IL7, CCL4, CXCL1, CD244, ICOSLG, CCL13, MMP7, CD40

Column: jitc-14-10-s001.pdf-52-SD
Genes (12): IL15, CSF1, TEK, LAG3, CX3CL1, IL12RB1, PGF, PDCD1LG2, HMOX1, MMP7, ANGPT2, IL18

Column: jitc-14-10-s001.pdf-53-CXCL15
Genes (28): CCL17, CXCL13, CXCL10, KLRD1, ICOSLG, LAMP3, CRTAM, CCL3, CCL20, EGF, CD274, CD8A, CCL23, CD27, ADGRG1, ANGPT1, CD4, CXCL11, CCL8, FASLG, VEGFA, CCL7, TNF, ADA, CCL2, CD70, MMP12, CD5

Column: jitc-14-10-s001.pdf-54-MCP-4
Genes (20): HGF, CCL19, GZMA, CCL4, TNFSF12, CD244, GZMH, GZMB, IL10, CD83, NCR1, IL7, CD40, IL6, CD40LG, TNFSF10, CA9, CXCL1, CXCL8, NOS3

Column: jitc-14-10-s001.pdf-56-IL12
Genes (24): IL18, EGF, CSF1, CD40LG, CD83, TNF, CD8A, IL15, MMP7, LAG3, IL7, CXCL10, CD40, CXCL9, CCL17, CD244, HMOX1, MMP12, CCL2, TNFSF12, NCR1, ANGPT1, CCL20, PGF

Column: jitc-14-10-s001.pdf-57-LAMP3
Genes (29): CXCL8, GZMH, CCL8, CCL23, CCL3, CD27, HGF, CD274, CCL4, CD4, ANGPT2, GZMA, CD70, PDCD1LG2, CXCL13, KLRD1, IL10, CCL13, CXCL1, NOS3, CCL7, IL12RB1, ADGRG1, CRTAM, TNFSF10, FASLG, CA9, VEGFA, GZMB

Column: jitc-14-10-s001.pdf-58-CD5
Genes (5): IL6, ADA, CCL19, TEK, ICOSLG

Column: jitc-14-10-s001.pdf-59-Heatmap_differences_in_Fig_6b
Genes (12): CD40LG, TNFSF12, TEK, EGF, ANGPT1, CA9, MMP7, CCL7, CD244, CCL17, IL7, CCL20

Column: jitc-14-10-s001.pdf-60-IL12RB1
Genes (23): PGF, VEGFA, IL15, CXCL11, CD4, PDCD1LG2, FASLG, CD70, LAG3, ICOSLG, IL18, CD27, TNF, MMP12, CD5, CCL19, CXCL8, ADGRG1, IL6, CXCL1, CCL2, CD40, HGF

Column: jitc-14-10-s001.pdf-61-PD-L1
Genes (23): CXCL9, CXCL13, CCL8, LAMP3, CX3CL1, CRTAM, GZMB, CCL3, KLRD1, CCL13, TNFSF10, CXCL10, IL10, GZMH, CD8A, CCL4, GZMA, NCR1, CSF1, HMOX1, ANGPT2, ADA, NOS3

Column: jitc-14-10-s001.pdf-63-CXCL15
Genes (24): CXCL8, CD40LG, CD5, IL6, CD70, ADGRG1, CA9, CCL7, PDCD1LG2, CCL17, NCR1, CXCL13, TEK, IL12RB1, TNF, CD27, FASLG, EGF, CD4, IL7, CCL19, MMP12, CCL20, VEGFA

Column: jitc-14-10-s001.pdf-64-CXCL9
Genes (26): HGF, PGF, CSF1, HMOX1, CX3CL1, ADA, KLRD1, CD8A, IL10, CCL8, IL15, CXCL1, CXCL10, GZMA, CCL4, CD244, IL18, CXCL11, GZMB, CD40, CCL3, TNFSF10, LAG3, CRTAM, CCL23, TNFSF12

Column: jitc-14-10-s001.pdf-66-Differences_in_Fig_6d
Genes (18): CD5, HGF, CCL20, CD244, CD70, TEK, VEGFA, ANGPT2, NOS3, CD83, CXCL8, IL7, PDCD1LG2, CCL17, ANGPT1, MMP7, CA9, CSF1

Column: jitc-14-10-s001.pdf-67-KLRD1
Genes (25): ICOSLG, IL15, CD4, CCL19, EGF, MMP12, CD274, IL12RB1, HMOX1, CD40LG, CD27, ADGRG1, LAMP3, CCL13, TNFSF10, NCR1, CD40, CCL7, CXCL1, GZMA, TNF, CCL2, IL18, CXCL10, IL6

Column: jitc-14-10-s001.pdf-68-CCL4
Genes (15): CXCL13, CCL23, LAG3, CRTAM, IL10, PGF, GZMB, TNFSF12, CD8A, GZMH, CCL8, CX3CL1, CXCL9, FASLG, CXCL11

Column: jitc-14-10-s001.pdf-69-7a_PD_Differences_in_Fig_7a_PD
Genes (7): FCRLB, EPHA2, NECTIN4, SDC1, KITLG, TNFRSF6B, ERBB3

Column: jitc-14-10-s001.pdf-70-LY9
Genes (27): CD48, TLR3, MSLN, KLK11, TGFBR2, GPC1, FURIN, AREG, CXCL13, TGFA, EGF, S100A11, DLL1, TFPI2, CEACAM5, TNFSF13, CD70, CD27, VEGFA, CTSV, TXLNA, TNFRSF4, WFDC2, ITGAV, FLT4, LYN, CA9

Column: jitc-14-10-s001.pdf-71-ERBB2
Genes (27): S100A4, CD207, CD160, MIA, ITGB5, TNFRSF19, FOLR3, FASLG, CPE, HGF, ABL1, GZMH, FOLR1, KLK13, FGFBP1, CDKN1A, PODXL, SPARC, RET, TCL1A, CCN1, ERBB4, SCAMP3, VIM, XPNPEP2, GZMB, IGF1R

Column: jitc-14-10-s001.pdf-72-WIF-1
Genes (9): ANXA1, LYPD3, CRNN, RSPO3, PPY, SEZ6L, CEACAM1, ESM1, ICOSLG

Column: jitc-14-10-s001.pdf-73-Differences_in_Fig_7a_SD
Genes (16): ITGAV, CPE, TNFRSF19, TGFBR2, FLT4, TNFRSF6B, TNFSF13, DLL1, RSPO3, TNFRSF4, LYPD3, FOLR1, CD70, ERBB3, CEACAM1, CTSV

Column: jitc-14-10-s001.pdf-74-CD207
Genes (24): AREG, CD27, S100A11, PPY, ANXA1, CRNN, TGFA, FASLG, IGF1R, VIM, GPC1, TFPI2, WIF1, CXCL13, KITLG, EGF, SDC1, VEGFA, FCRLB, MSLN, WFDC2, CD48, KLK11, TXLNA

Column: jitc-14-10-s001.pdf-75-LYN
Genes (29): IL6, S100A4, FOLR3, SEZ6L, CCN1, KLK13, GPNMB, EPHA2, CA9, TNFSF10, CD160, ESM1, RET, TCL1A, MIA, CEACAM5, SCAMP3, ERBB4, SPARC, ABL1, ICOSLG, XPNPEP2, PODXL, LY9, GZMH, CDKN1A, HGF, ERBB2, FGFBP1

Column: jitc-14-10-s001.pdf-77-Differences_in_Fig_7a_PR
Genes (23): LYPD3, CD207, ITGB5, GPNMB, ERBB2, MIA, TGFBR2, ABL1, CEACAM5, PODXL, FASLG, TNFRSF4, ITGAV, TNFSF13, FURIN, CDKN1A, CTSV, IGF1R, CCN1, S100A4, TGFA, SCAMP3, EGF

Column: jitc-14-10-s001.pdf-78-KLK13
Genes (22): ESM1, RET, CD160, WFDC2, ERBB3, FCRLB, NECTIN4, ANXA1, FLT4, KLK11, VEGFA, SPARC, TNFRSF19, GZMH, XPNPEP2, HGF, CPE, TXLNA, WIF1, LYN, ERBB4, GZMB

Column: jitc-14-10-s001.pdf-79-CD70
Genes (27): TFPI2, LY9, CRNN, KITLG, RSPO3, IL6, TCL1A, SEZ6L, AREG, EPHA2, VIM, DLL1, ICOSLG, CA9, CEACAM1, CXCL13, GPC1, SDC1, TNFRSF6B, CD27, S100A11, FGFBP1, TLR3, PPY, FOLR3, TNFSF10, CD48

Column: jitc-14-10-s001.pdf-81-PODXL
Genes (26): ABL1, WFDC2, ERBB2, CEACAM5, ERBB3, TGFA, LY9, EGF, AREG, TFPI2, EPHA2, CCN1, CDKN1A, SPARC, SCAMP3, S100A11, ERBB4, SDC1, LYPD3, WIF1, FGFBP1, CA9, MIA, KITLG, VEGFA, IGF1R

Column: jitc-14-10-s001.pdf-82-HGF
Genes (28): S100A4, MSLN, SEZ6L, CPE, PPY, LYN, FCRLB, CD207, RET, TNFSF10, FOLR1, TLR3, ICOSLG, TNFRSF19, ITGB5, RSPO3, TNFRSF4, ANXA1, TXLNA, CD27, GPC1, VIM, KLK11, FASLG, CD48, FURIN, IL6, GZMB

Column: jitc-14-10-s001.pdf-83-DLL1
Genes (16): TCL1A, GZMH, ESM1, FOLR3, GPNMB, TGFBR2, KLK13, CEACAM1, CTSV, FLT4, CD70, TNFSF13, CXCL13, XPNPEP2, CD160, CRNN

Column: jitc-14-10-s001.pdf-84-Differences_in_Fig_7c
Genes (5): SDC1, CEACAM5, FCRLB, NECTIN4, LYPD3

Column: jitc-14-10-s001.pdf-85-ERBB2
Genes (29): WFDC2, VEGFA, TLR3, CA9, IL6, TFPI2, CD48, EPHA2, CD70, FASLG, TGFA, FURIN, ERBB4, PODXL, CD207, TNFRSF6B, FLT4, RET, EGF, MIA, CXCL13, CCN1, KITLG, DLL1, AREG, GPC1, IGF1R, CD27, LY9

Column: jitc-14-10-s001.pdf-86-hK14
Genes (26): RSPO3, HGF, ITGAV, FOLR1, TCL1A, TNFRSF4, ESM1, ITGB5, ABL1, WIF1, TXLNA, SPARC, ANXA1, TNFRSF19, TGFBR2, CDKN1A, SCAMP3, CD160, S100A4, S100A11, TNFSF10, KLK11, GPNMB, CRNN, LYN, FGFBP1

Column: jitc-14-10-s001.pdf-87-SEZ6L
Genes (11): GZMH, KLK13, PPY, CEACAM1, TNFSF13, VIM, XPNPEP2, CPE, FOLR3, GZMB, CTSV

Column: jitc-14-10-s001.pdf-88-Differences_in_Fig_7d
Genes (13): EPHA2, TGFA, FURIN, HGF, CD70, VEGFA, IGF1R, NECTIN4, TXLNA, AREG, RET, ERBB3, FLT4

Column: jitc-14-10-s001.pdf-89-TNFRSF6B
Genes (26): CA9, FCRLB, KITLG, CDKN1A, CEACAM5, CEACAM1, LYN, ANXA1, LY9, MIA, S100A11, SDC1, CD48, DLL1, IL6, SCAMP3, WFDC2, SPARC, TFPI2, TNFSF10, ABL1, ERBB2, ITGB5, CD27, EGF, WIF1

Column: jitc-14-10-s001.pdf-90-FR-alpha
Genes (29): TNFRSF19, LYPD3, KLK11, FASLG, CXCL13, TNFRSF4, ERBB4, CRNN, SEZ6L, GPNMB, FOLR3, ICOSLG, TLR3, TNFSF13, CD207, MSLN, XPNPEP2, TGFBR2, PODXL, KLK13, RSPO3, S100A4, VIM, CTSV, PPY, TCL1A, CPE, GZMB, GPC1
